Paper: PMC3179823
Source: Rummagene, which extracts columns of genes from supplementary tables. Genes are given as human symbols even where the study used another organism, and not in the table's order.

Column: nihms295919.nxml--Gene_Symbol
Caption: from the literature. Specific genes and the number of SNPS evaluated are indicated in **Table 1**  Selected Genes and Number of Tagging SNPsCCL2COMTCRHCRHR1DBHFKBP5IFNAR1IL1AIL1BIL6IDO1POMCSLC6A3TNF
Genes (14): IDO1, CRHR1, IL1A, TNF, FKBP5, CCL2, SLC6A3, COMT, IL1B, POMC, IL6, IFNAR1, DBH, CRH
